Paper: PMC10913574
Gene lists read by software from the paper's tables and supplementary files (Rummagene). Names were converted to human gene symbols, whatever the organism studied; row order is not kept.

Column: 40164_2024_495_MOESM1_ESM.docx-1-Cytokine
Genes (6): CCL19, CCL20, CXCL1, CXCL10, IL4, VEGFA
